Paper: PMC6874850
Source: Rummagene, which extracts columns of genes from supplementary tables. Genes are given as human symbols even where the study used another organism, and not in the table's order.

Column: v1.xml-Table_7-Gene
Genes (5): PIK3R1, PIK3CD, CTNNB1, NOTCH2, FGF1
